Paper: PMC6170664
Gene lists read by software from the paper's tables and supplementary files (Rummagene). Names were converted to human gene symbols, whatever the organism studied; row order is not kept.

Column: fimmu-09-02219.nxml--Gene
Caption: on TST response as a binary trait according to various thresholds (0, 5, or **1**)  GWAS of TB infection and disease phenotypes. Adapted from Kinnear et al.(20)Gene desert (chromosome 18)–PDE11AKCND2PCDH15Unknown geneHSPEP1, MAFB (intergenic, chromosome 20q12)JAG1DYNLRB2EBF1TMEFF2CCL17HAUS6PENKERP44WT1 (intergenic)ASAP1IntergenicFOXP1AGMOIL12BBetween HLA-DQA1 and HLA-DRB1HLA-DQA1IL9HLAMFN2HLA class IIRGS12CD53
Genes (21): AGMO, ASAP1, CCL17, CD53, DYNLRB2, EBF1, ERP44, FOXP1, HAUS6, HLA-DQA1, IL12B, IL9, JAG1, KCND2, MFN2, PCDH15, PDE11A, PENK, RGS12, TMEFF2, WT1
